Paper: PMC12798976 (part 2 of 2)
Source: Rummagene, which extracts columns of genes from supplementary tables. Genes are given as human symbols even where the study used another organism, and not in the table's order.

Column: pone.0336127.s014.csv--Cat_FC_9_0_100_SYMBOL
Genes (1535): EBF2, CREB1, IQGAP1, CELSR3, INSIG2, MAP2K5, SEC13, LHX2, BORA, DSCAM, CDCA7, ARID1A, WDR7, MDGA1, WDPCP, CIBAR1, RCOR3, POLA1, ZNF407, TBL1XR1, NTRK3, CADM1, ETS1, YPEL5, ZBTB16, POU2F1, GALR1, ZMYM4, SIX3, MRPS22, PPP1R3A, CYP7B1, PITPNB, TBC1D20, CHST9, RFTN2, RBM19, DYNLL2, PCDH9, CASR, PTPN4, PPFIA2, SLC8A3, RALGAPA2, GPR61, METTL9, KCNMA1, HAPSTR1, HABP2, NCBP3, POLR3A, CRYBA4, HPSE2, CASZ1, TNRC6A, AVIL, FBXO11, TERF2, INSM1, PRKCE, HKDC1, KDM5A, GSDMC, TIAM1, CAMK1G, VRK1, YPEL3, FAM181B, ZNF281, LRP10, EVX2, TEX36, ZCCHC7, EVX1, SPRY1, ZNF217, NPNT, TAFA5, NKX6-1, PTPRE, ELOA, BAG6, CTNNA2, ACACA, FNDC3B, PKM, DDX39B, SLC23A3, EWSR1, OLFM1, UBASH3B, FGFR2, DCLK1, BTRC, MYO18A, IGF2BP3, PTPRT, NLK, DSCAML1, STXBP6, HEATR5A, BMP2, DMRTA1, CAMKMT, PTK2, HES5, GBA3, MED29, TLN1, MAPKAP1, WWP2, MEF2C, PID1, PRDM16, CDC6, KCNH7, SKAP2, CENPC, SLF1, ATOH1, XPO7, TBC1D5, INHBA, PSMD7, SAP30BP, DARS1, NR6A1, HOXB3, LHX8, R3HCC1L, GRB14, AXIN2, ZFHX3, CHIC2, ZBTB7B, NTNG1, INSC, LZTS2, FOXN1, SH3PXD2A, GRIK4, SLC7A8, TCF4, PAPPA2, TBX4, TTYH2, LSM12, C12orf75, SPEF1, TCEANC2, NPR2, TARBP2, ERC2, AKAP8L, NPAS1, FAP, EPHA3, LMO3, APBB1, CFAP77, MED13L, LRRTM4, FBXO32, KATNAL2, NPAS4, CARMIL3, TLE1, TAF4B, ZNF692, KLHL42, RPGRIP1L, KCNA2, BTAF1, ETV1, CSNK2A2, KCNS3, FOXB1, HNRNPK, EFNA1, NR2F1, ZNF513, MARK2, FGF8, ATOH8, ZFHX4, LRP1, SEPTIN3, CCNT2, SLC4A5, TLK2, MTX2, RCC1L, TCF20, HESX1, CIPC, TUBD1, MVB12B, CHD9, GCG, DRD3, PALLD, QKI, KCNC4, KCNJ4, LMX1A, EIF4G3, PHF21A, GLCCI1, ZSWIM6, CARM1, MSRB3, TSPAN31, RNF144B, SP3, ASCC2, VPS13B, NR5A1, ETNK1, WEE1, IRF8, LUC7L3, RBM26, ADAMTS6, BAHCC1, GPATCH2L, AKT3, CPA4, USP54, ESM1, CNIH1, PLXNC1, DLX6, LTBP1, DLG1, EPHA7, BACH2, BCL6, VTI1A, CCN3, ACVR1B, EPHA8, DMAP1, GNAS, HDAC9, PTCH1, MCTP2, CHD8, EHMT2, SLC35H1, MAP3K7, YLPM1, RUSC2, EIF1B, INHBB, HOXA4, MTDH, RRAGC, DRC11L, TTC9C, TET3, SSBP3, CCDC122, RHCG, KIF5A, CAP2, ARRDC3, HAS2, RGS9, NOL4, RFX4, IRF1, NEO1, CCDC28A, MSRA, GAL3ST4, FLOT2, FAM199X, ZNF827, PARP11, ANXA1, TRMT1, SRA1, MPRIP, KALRN, POU4F2, SKOR1, PAK5, CFDP1, KCNC1, COLQ, NIPBL, FBXL17, CEP112, FANCC, FAM169A, NEDD1, PAX6, ASCL1, ETV5, DGCR8, LRP1B, KCNC2, BMP6, PRMT8, MAT2A, EIF4A2, KLF4, PELI1, ZNF831, CHMP4B, RUNX1T1, SPOP, JAG1, THRA, SOX9, ADCY6, RORB, DGKB, CRACD, ZBTB20, CNOT1, DIAPH1, FOXI3, FILIP1, CUX1, CRTAC1, SYPL2, SMAD6, BBS2, ZBTB43, PINX1, ELMO1, HOXA11, PIPOX, SF1, TGFB2, TAB2, PUM1, ALPK1, TMEM275, CDK5RAP3, LRBA, USP15, KDM4B, LIN7A, GRIA1, TBCA, TWIST1, FBXW8, MCTP1, NSD3, MED24, TES, EXOC5, CDH5, MARCHF3, RBM14, TMEM161B, PARVA, HMX3, FZD5, CALCOCO1, TEX10, PLEKHM3, CACNA1E, DUSP10, PANK1, MRTFB, SMAD4, GADD45A, WBP1L, CLASRP, DNM3, DENND1A, STMND1, GSX1, NRIP1, UPF1, HHEX, CDK12, AHDC1, MAP4K4, ATP2B2, UNC79, SOBP, FGF18, ALX1, RARA, TLE4, TUBGCP3, DOC2A, DIO2, GRAMD1B, OSR2, FOXL1, LDAH, MYO3B, COPZ1, CLTC, KPNA6, GAPVD1, MYCN, PHACTR2, TEX29, IGSF22, PCBD1, P4HA2, MRTFA, C16orf78, FXR1, MYT1L, ID4, BMP7, MLEC, SARNP, HES1, SPR, WDR33, ZNF608, SMG6, PIM1, MLLT11, HDAC1, RANBP10, MEF2D, GIT2, TRIM8, FTO, FOXP2, HNRNPR, TMEM260, PTPRF, AKAP6, PDGFC, BCL6B, PHF2, DNAJC16, PMFBP1, ITGA1, EXT1, RCN1, NDFIP2, TCF12, URI1, BIN3, OGFRL1, RALGAPA1, ZFP36L1, HOXB5, PKDCC, MSX2, SORBS1, ETV6, VSTM2L, RBM10, BRMS1L, NR4A3, ATG13, GPR137C, CELF2, PBX3, PHKG2, HM13, CCDC171, PCDH8, SKOR2, DUSP14, YTHDC1, OTX1, SDCCAG8, ATP11B, HAAO, MAPRE2, AKAP1, SGIP1, ARHGEF7, CFAP418, TENM4, CADPS, MAPK8IP2, PFN2, MEIS1, KCTD16, CSMD2, CXXC4, DPF3, KCNU1, NFAT5, PDE4DIP, CDCA2, COMTD1, DLK1, TEAD1, STAC3, SLC38A6, ABLIM1, FOXA1, BCAS3, SEMA3F, PLXNA2, WNT7A, KCNH8, MIPOL1, DBX1, FAXC, PPM1B, HIBADH, ERFL, GRIA2, TRPC4AP, EBF1, PPP1R21, DPH6, PLCB4, LINGO1, DDHD1, DYSF, CAMKV, CNTN6, MLLT6, NEUROD6, TLX3, SPSB4, TXLNG, UPF2, ZNF703, ZNF366, CELF4, CDK6, RRP15, MYLK, PKHD1, SMARCA2, RAP1GAP, KDM5C, ATG5, BTBD9, BTBD3, ZEB2, MAP7, PCDHGA4, JUN, NUP210, PAX2, DRGX, TANC1, NEK7, ESRRG, OAZ2, TMEM182, NPAS3, TRPM3, PCDH7, NOG, TOP1, DHX35, MRM1, XRCC3, WNT4, PAPPA, NR4A2, NUF2, ADRA1B, GPATCH2, ASF1B, SMARCC2, FBXW11, MYOD1, SHOC2, DAB1, RBM39, CCDC141, WDR72, EGLN2, VPS18, PROX1, PPP4R3A, BMPER, EPHA4, SHTN1, CDK5, FOXF2, CABP7, AGAP1, MMS22L, SLC24A2, GRHL1, PHF14, ZBTB38, CTDSPL, FNDC1, SIM1, UBE2Z, SLC35E1, ARL15, VPS13D, DAZAP1, ACTR3, SLIT2, REEP2, LLPH, PKN2, NFE2L3, CAMTA1, MSANTD2, FAM110A, BMF, CTR9, PAX8, CTNND1, TPRG1, TMC1, ZNF423, PSD3, MID1IP1, GDF6, CDAN1, LRPPRC, RAPGEF4, PPP1R1B, SPRED2, FSCN3, LRRC7, ERLIN2, TNR, TRAPPC8, TRIM66, RAI1, LRRC41, LTBP3, DDX18, FMN1, ARGLU1, RIF1, TOX4, DDR2, BARHL2, FOXP1, HSPA8, ZNF770, KCTD15, NELL1, DPF1, ZBTB34, LDB1, EFEMP1, ZNF436, INO80, TSPAN9, SP8, RASEF, BLTP3B, GLS2, SOX5, VCP, SLC22A15, RUNX3, DPP10, PDSS2, BRAF, PIK3C3, KCNIP4, FERD3L, FOXD1, FEZF2, LGI1, RBFOX3, CADPS2, TFAP2A, CD34, NRXN2, DMBX1, C1QL1, SP4, SCN2A, SEMA5B, PPP2R2A, GRHL2, FBXL4, KATNIP, DNAJB5, CALU, SLC22A17, MACO1, PKNOX2, TRHDE, RNF19B, RNF220, IRX4, PRR14L, LRIG3, HOXA13, NTMT2, DGKD, HRH4, CCT6B, FOXA2, PABPC4, PDYN, PHYKPL, CEP76, CDC50B, KCNIP1, RBM15, EIF3H, TSHZ2, SLF2, TOX2, OSR1, HMBOX1, NPTN, SLC14A2, HAO1, RAD51B, MECR, FAM171A1, PPP1R15B, KIF3C, SLC25A21, GRIN1, SKAP1, ESRRB, RHOBTB1, GPR3, CUX2, RIMS2, MSMP, PSMC4, CLTA, PEX14, LAS1L, RBM6, LRMDA, CDH22, RYBP, TLX1, NRG2, ST7, CELF1, FRYL, TTC34, CKAP4, IL20RB, BUD13, VAC14, ZIC4, ATP5MC2, ARID1B, RIMS4, CNNM2, SLC35F3, MARCHF6, TBKBP1, PCDH1, MBNL1, MDFIC2, CNTFR, VASH1, EHBP1, PHLDA1, ZC3H3, LATS2, RBBP8, TENM3, LEF1, KCNH4, ASB8, USP7, SNTA1, PRDM1, BCAT1, TAFA1, RNF144A, TBR1, IFNGR1, TPM1, ANO4, SYT1, LSAMP, PLPPR1, RABGGTA, AQP6, CPSF4, MTMR3, GSX2, CCDC182, PRPF3, FAM193B, SATB1, TRA2B, WASF2, RFX3, NAV2, TNC, OLIG3, ERI3, KMT2D, PIK3C2B, EXT2, PAX5, CLIC4, CTIF, ARB2A, TSHZ3, GTPBP8, SOX6, SHANK2, FBLN1, AGMO, IRX2, CLCN3, TAOK1, LBX1, PSD2, SLC43A2, KCTD12, ACTN4, ZNF507, MAP2K3, STX12, TGFB3, SARAF, BUB3, SAMD4A, BCL2L2, LNPK, TENM2, SOX11, RORA, VPS41, HS3ST5, PLEKHA6, VAPB, KIAA0319L, GPHN, ARHGAP21, MYO10, HIVEP2, ZNF740, LHX1, MYO1D, NKX6-3, SLITRK5, ANKRD17, MED13, ASIC1, SIK3, LMO1, CSNK1A1, FBXW7, ROBO1, CD40, THRB, ASIC4, ARMC1, MBTD1, THAP12, DEPDC5, GDNF, GALNT5, RUNX1, WDTC1, PCCB, EFNA5, AUTS2, ANKS1A, G2E3, BLCAP, SAMD5, EPHB2, BCL11B, CATSPER3, XYLT2, MSL2, KLHL29, TINCR, WWOX, SLIT3, ZNF865, SERTAD4, RAB14, PTPRC, ONECUT2, PAQR9, RGS7, ATAD2B, CRPPA, GOT2, SOSTDC1, TM2D1, RARB, FLOT1, MRPS9, ACVR2A, TBX18, GPR84, SYN2, HOXC5, ZHX2, NFIA, CREBZF, ZMIZ1, EMX2, EFNB1, SLC1A3, TAOK3, POLG, OTX2, FAM204A, FGFR1, KLHL14, CSTF3, WNK4, LOXL4, SHOX2, FOXO6, HPD, CPNE1, ARHGAP23, CELSR2, NELFE, PIGV, DHX15, SOX12, MAGEF1, HNF1B, SELENOT, HNRNPH3, GRM4, ELP4, PRRC2A, CHTOP, MYOG, TNKS, SCN8A, DBN1, BICD2, CEP128, PTPN13, MAFB, CNIH2, RAB6A, PTBP2, VEPH1, SETD1A, ADGRL2, ZNF148, AMBP, FAM219A, EHD3, NDUFS4, SMG7, KLHL32, AHCYL1, USH2A, MAML3, PCBP2, CTBP2, ZC3H12A, SNX7, AGAP2, HTR1B, PPP1R12A, DNAH1, SMAD3, HOXA5, LPP, KIRREL3, MELK, FOXN3, RIN2, PITX2, PRL, CEP162, SRF, SOX21, ACVRL1, SLC4A10, HECTD1, C1orf122, DAB2IP, NRG1, VSX2, MECOM, SF3B2, PPFIBP2, DIAPH3, DTX1, KIF26B, PCYT1A, TMEM38B, FLI1, RBBP8NL, RIMS1, CREM, ATG4C, PITX1, APH1A, PLEKHA7, PBX1, BNC2, DOCK10, BLOC1S5, NOL4L, MAP3K7CL, BHLHE22, ARAP3, POU4F1, DCX, USP3, IMMP2L, CSDE1, ST18, TP53BP1, EIF4G2, TM9SF4, KIF23, KHDRBS2, NMBR, TTC32, CSF3R, SPACA6, EYA4, CCL27, CRB2, ROBO2, ISL1, RNF10, GTPBP2, FBXO38, LHCGR, NAA25, YAE1, ANAPC7, SFXN5, RIC3, ARID5B, LMAN1, ZNF618, MYL2, CCDC178, SLC7A2, JADE1, MAGI1, USP25, PCDH17, RAD54B, PTPRA, EBF3, SALL3, MAD1L1, ESRP1, GK2, SPRY2, PUF60, FHL1, SPTAN1, ELN, DNM1, CAMK2N1, HNF4G, KDM2B, FMR1, GPAT3, PAX7, HOXC6, MACROH2A1, LMNA, C1orf87, EPC2, POLL, NDST4, UBTF, WDR81, MAST2, CDX2, PLEKHH3, TMCO5A, DRD2, NKX2-1, DACH1, SMIM23, NTM, CACNA1G, CHAT, YTHDF3, ZFPM2, PARD3B, NCOA2, PSAT1, STAG1, IGFBP7, NFIB, ZMAT4, CDH23, WNT10B, AOPEP, LRP4, PTPRQ, TRIQK, OTULINL, HOXB6, SNX10, IQCH, PRUNE2, MVK, CXADR, PAQR3, NRXN3, THY1, MDFIC, NEK10, ACTN1, FAM181A, ANKRD28, PTPRD, POU3F3, KCNE4, PTH1R, ZNF462, LIN7C, LMX1B, ACTL6B, UROC1, WLS, RANBP17, WRN, NR2F2, CYP26B1, GLI3, SPATA17, AGO3, RUNDC3B, SMUG1, WNT5A, GRM1, WSB1, PRPF40B, SORL1, TFEC, GRIK3, CCDC93, EVI5, SEZ6, TYW3, HP1BP3, PTPRG, CADM3, DNAH8, GPD2, CBFB, PDZD2, BRPF1, SLC8A1, PIK3R1, MSX1, STXBP5L, TMPO, TRPC7, FERMT2, UNC5D, PDIK1L, PHYHIPL, SRSF2, CIT, SLC22A7, GDF5, SLC41A1, CEBPB, CAAP1, CELF3, TLE3, ATP5MC3, TNRC6B, ADAMTS18, MTOR, ZNF503, TRPS1, RGS7BP, ARHGEF12, C1QL4, BRINP1, MGAT5B, ARPP21, TFAP2B, FAF1, COL4A5, CDH6, LHX5, ARRDC4, ZNF185, HRH2, SMG1, CREB5, ARHGAP15, SMARCD3, SMARCD1, EYA1, SKIDA1, AFG2A, CLINT1, SETBP1, THTPA, KLF9, ERG, ANTXR2, HOXC4, NPVF, SLC12A1, HNRNPM, PLAG1, TBX3, MKNK1, ABCC5, BRD7, LDB3, POLR3B, PHF12, ACAP1, TMEM97, MSANTD1, MET, MYH7, HOXC8, ERBB4, KLF7, HDAC7, RXRA, GLIS3, POU6F2, GIT1, ATXN2L, PCK2, ADCYAP1R1, STARD10, NGFR, HTRA2, KCNK10, MORN5, EEFSEC, NRAP, NFIX, CHD7, SS18, ELAVL4, SP9, TMEM178B, EPHB3, ADNP, ZBTB18, MLN, FGFR3, SYT7, DLG2, PODXL, CTNNA1, CA10, IRX1, DYRK2, GRB7, ZFR, TNIK, NCR2, FGF1, EMILIN1, BCL9L, DMRT1, GRID2, FOXD3, PRKAA2, UBR3, RBFOX1, CNTLN, CLPB, FIGN, AGTR1, POU2F3, SOX14, EHF, TLL2, NUP93, FANCL, GRM7, PRPF6, RUFY3, TMEM183A, NFE2L1, DDX17, SRRM3, RNLS, RNF103, CTNNA3, NR1I3, TMEM174, WDR3, PCMTD1, PPM1E, NASP, SALL4, HOXA1, GARIN6, ALDH1B1, TBX5, ZNF609, KANSL1, KCNH5, GTSF1L, PKP4, PTPA, BSN, CNTF, GPATCH8, HOXB2, NHEJ1, NRXN1, POGZ, CERCAM, IRX5, ATOSB, SALL1, MSL1, HTATIP2, POU3F2, IZUMO3, SHF, CLIC5, GLIS1, PTPN6, NHLH2, LRRC18, VRK2, BCL11A, NACC2, MICALL2, TTLL5, MBIP, EML6, HNRNPA1, CPS1, ZIC5, TDRKH, KDR, STAB2, RSRC1, SH3GLB2, ACTG2, ALG3, PI4KB, B3GAT1, GATA3, AXIN1, LOXL1, CLVS1, ZNF326, SLC35B3, TLL1, ZNF521, NKPD1, TNS1, CHN1, TLN2, TSHZ1, NEUROD2, CTNNBL1, ROBO3, NCOA6, LRRTM2, B4GALNT1, NRF1, AGBL4, FBXW4, FAM13B, UBE3A, HOXB9, DMRTA2, E2F8, KIF16B, NPEPPS, RTN4RL1, RAD54L2, CLCF1, RPS6KC1, SNAP25, SIX1, PPP2R5C, PPARG, SAMD4B, ZNF516, HIPK1, IGF1R, ONECUT1, RBFOX2, POU3F1, HECTD3, ATG10, NCKAP1L, LHX4, GPRC5B, SIAH3, CHD4, GRAMD2B, MKRN1, CDK15, DENND2C, TCF7L2, ACSS3, EIF4G1, FOXD2, PAIP2, MAF, IGIP, MPPED2, ACIN1, TOX, MBNL2, BEND4, QTMAN, SEMA3A, RTRAF, ANKFN1, CETN3, RBMS1, CTNND2, MAT2B, RBM4, DCAKD, IRX6, SLC26A6, HRK, ACSF3, ADSL, MIDEAS, ELK3, DPYD, RNASEK, USP34, MLLT1, ANKRD52, HS3ST2, SLC26A8, FAM222A, SHISA6, NHSL1, TXNDC11, CCDC33, TOX3, ZNRF4, FBXO8, LMO4, KLF5, DICER1, CDC5L, KDM2A, THSD4, GIGYF2, ITPRID1, MEIS3, KIZ, KCNC3, DENND5B, ARHGAP35, SPOPL, RASGRP1, CRH, SMPD3, CACNA1D, RERGL, FGF6, MACF1, UBE4A, KLF12, MSI1, TMEM33, SGCD, ADAMTSL1, SDSL, PDE4D, PEBP4, DLL4, SCUBE1, SYNGAP1, SMAD2, SUPT6H, PRDM6, TBX20, IRX3, RNF115, CACNA2D2, ANAPC5, VAPA, GPR101, ASS1, CYLD, PEX2, PTPRU, SMAD7, ZBTB44, CXXC5, PRRX1, COL27A1, R3HDM1, FOXP4, EN1, CHCHD3, TRIP12, UNCX, CDK14, UNC5B, MYL6, SRSF11, OLFM4, ICOS, HHIP, EIF4E3, RUNX2, DPP4, TIAL1, TARDBP, NISCH, MEIS2, BCOR, ROR1, ETAA1, CXCL12, KIAA0753, CNTN4, LGI2, BMP4, GREM2, ZNF536, ZSWIM8, APC, SPRY4, FBN1, FOXG1
